Paper: PMC8392715
Gene lists read by software from the paper's tables and supplementary files (Rummagene). Names were converted to human gene symbols, whatever the organism studied; row order is not kept.

Column: cancers-13-04153.nxml--CXCs
Caption: the ChIP-seq data were represented by the thick lines in the subnetwork. (Figure 8B, **Table 4**)  TFs and corresponding intergenes searched in KnockTF databaseAHRARID1ACREB1EGR3ERGESRRGETV5FOSL1FOXO1FOXP1HNF1AHNF1BHOXA5HOXD9KLF4LIN28BMYBL2NR2F2PITX2POLR3AProx1PTENRARASOX17SOX4SOX9SPDEFYY1ZNF25
Genes (9): CXCL2 CXCL12 CXCL1 CXCL5 PF4 CXCL8 CXCL14 PPBP CXCL10

Column: cancers-13-04153.nxml--TF
Genes (28): LIN28B HOXD9 EGR3 SPDEF ERG FOXP1 ETV5 FOSL1 PITX2 AHR HNF1B HOXA5 PTEN RARA HNF1A ARID1A MYBL2 SOX17 KLF4 ESRRG YY1 SOX4 CREB1 FOXO1 POLR3A ZNF25 SOX9 NR2F2
